Source: Rummagene, which extracts columns of genes from supplementary tables. Genes are given as human symbols even where the study used another organism, and not in the table's order.

Genes (9): KRT5, KRT7, KRT14, KRT4, KRT9, KRT1, KRT10, KRT3, KRT15
Column: bmjopen-15-3-s001.pdf-0-Unnamed_0

Paper: PMC11956370
